Gene lists read by software from the paper's tables and supplementary files (Rummagene). Names were converted to human gene symbols, whatever the organism studied; row order is not kept.

Genes (5): CDX2 FGF4 GAPDH SOX2 TEAD4
Column: jrd-62-401.nxml--Name
Caption: NM_001113060. OCT-4-siRNA was synthesized by the outside company based on the sequences shown in **Table 1**  Primers and siRNA sequencesOCT-4SOX2CDX2TEAD4FGF4FGFR1-IIIcGAPDHOCT-4-siRNA

Paper: PMC5004796
